Gene lists read by software from the paper's tables and supplementary files (Rummagene). Names were converted to human gene symbols, whatever the organism studied; row order is not kept.

Genes (5): KRAS LZTR1 PTPN11 RAF1 SOS1
Column: pharmaceutics-15-01689.pdf-2-Unnamed_0; pharmaceutics-15-01689.pdf-10-Samples

Paper: PMC10303704
